Source: Rummagene, which extracts columns of genes from supplementary tables. Genes are given as human symbols even where the study used another organism, and not in the table's order.

Genes (11): FIS1, GOT1, IL17A, MFN1, MFN2, NRF1, OPA1, POLRMT, RORC, TEFM, TFB2M
Column: IMM-177-185-s002.docx-3-Gene

Paper: PMC12665803
